Paper: PMC10900201
Gene lists read by software from the paper's tables and supplementary files (Rummagene). Names were converted to human gene symbols, whatever the organism studied; row order is not kept.

Column: au3c00719_si_001.pdf-0-S3
Genes (10): RPS23 RPS25 RPS29 RPS19 RPS16 RPS15 RPS26 RPS18 RPS13 RPS5
